Paper: PMC10842760 (part 6 of 8)
Gene lists read by software from the paper's tables and supplementary files (Rummagene). Names were converted to human gene symbols, whatever the organism studied; row order is not kept.

Column: NIHMS1954806-supplement-7.xlsx-DEG_MFM223_WT_VS_-_dox-gene
Genes (2064): A2M AAK1 AATF ABCA12 ABCB7 ABCC11 ABCC5 ABCD3 ABCD4 ABHD14A ABHD2 ABHD3 ABHD8 ABTB2 ABTB3 ACAP2 ACAT2 ACBD5 ACER2 ACKR2 ACOX1 ACOX2 ACSL4 ACSM3 ACTA2 ACTL8 ACTN1 ACTR5 ADAM11 ADAM21 ADAM9 ADAMTS1 ADAMTS4 ADAMTS9 ADAMTSL3 ADAR ADCY2 ADCY9 ADD3 ADGRA2 ADGRB2 ADGRF1 ADGRG6 ADGRG7 ADGRL2 ADIRF ADRA2A AFF4 AGAP1 AGAP6 AGPAT4 AGR2 AHCY AHCYL1 AHCYL2 AHNAK2 AHSA1 AIG1 AKAP6 AKR1B10 AKR7A3 AKT3 ALAS1 ALDH1A3 ALDH1B1 ALDH3A1 ALDH3A2 ALDH5A1 ALG11 ALG3 ALKBH2 ALOX12B ALPK1 ALYREF AMD1 AMER1 AMIGO2 AMMECR1 AMOT AMOTL1 AMOTL2 ANAPC1 ANGPTL2 ANKFN1 ANKMY2 ANKRD1 ANKRD22 ANKRD30A ANKRD36 ANKRD36C ANKS6 ANO6 ANO7 ANTXR1 ANTXR2 ANXA1 ANXA3 APBA1 APC APEX1 APOB APOBEC3B APOD APOL3 APOL6 APOLD1 APP APPBP2 APRT AQP3 AR AREG ARF5 ARFGEF1 ARFIP2 ARHGAP11A ARHGAP12 ARHGAP18 ARHGAP26 ARHGAP6 ARHGEF12 ARHGEF2 ARHGEF25 ARHGEF6 ARHGEF9 ARID2 ARK2C ARL4C ARNT2 ARRB2 ARRDC2 ARRDC3 ASB9 ASF1B ASIC1 ASPM ASS1 ATAD3A ATAD3B ATF3 ATF6 ATF7IP2 ATG4A ATMIN ATOSA ATOSB ATP10D ATP11A ATP13A4 ATP1B1 ATP2B2 ATP2B4 ATP5ME ATP6V1B2 ATP6V1H ATP7A ATRNL1 ATXN1 AUP1 AUTS2 AVIL AZGP1 B2M B3GALT6 B3GAT2 B3GNT5 B4GALNT2 B4GALNT3 B4GALT1 B4GALT2 B9D1 BACH1 BAIAP2 BANF1 BANK1 BATF2 BATF3 BBOX1 BCAP31 BCAR3 BCAS1 BCAT2 BCL11B BCL2L11 BCL7C BCS1L BDNF BEX5 BHLHE40 BHLHE41 BICC1 BIK BIN2 BLNK BLTP3A BLVRA BMF BMP2K BMP6 BMPR2 BMS1 BNC2 BNIPL BOC BOP1 BPIFB2 BRAF BRD9 BRINP2 BRPF3 BST2 BTBD8 BUB1 BUD23 C14orf132 C1QBP C1orf174 C1orf21 C1orf226 C1orf35 C21orf58 C21orf91 C2CD2 C2CD3 C2orf72 C2orf80 C3orf70 C4orf33 C5 C5orf63 C6orf62 CA12 CA5B CA8 CA9 CAB39L CABLES1 CACNA2D2 CADM2 CALHM1 CALHM3 CALHM6 CALML4 CALML6 CAMK1G CAMK2D CAMK2N1 CAMKMT CAP1 CAP2 CAPG CAPN5 CAPN6 CAPN8 CAPS CARS2 CASP7 CATSPER1 CBLB CBLN1 CBLN2 CBY1 CCAR1 CCDC112 CCDC12 CCDC124 CCDC160 CCDC18 CCDC186 CCDC28A CCDC34 CCDC59 CCDC60 CCDC82 CCDC83 CCDC86 CCDC9B CCKBR CCL22 CCNB3 CCND1 CCNG1 CCSAP CCSER2 CCT3 CD101 CD163L1 CD22 CD38 CD44 CD47 CD52 CD55 CD59 CD68 CD69 CD82 CDC37 CDC40 CDC42EP3 CDC42EP4 CDCA7 CDCP1 CDH2 CDK11A CDK19 CDK4 CDKN1A CDKN1C CDKN2A CDKN2B CDON CDSN CDYL CDYL2 CEACAM1 CEMIP CENPT CEP120 CEP152 CEP70 CEP78 CERS2 CERT1 CFAP45 CHD1L CHD7 CHI3L1 CHMP5 CHODL CHP1 CHRD CHST3 CHSY1 CHURC1 CKAP2L CKB CLCN3 CLCN5 CLDN19 CLDN3 CLEC3A CLEC7A CLIC5 CLIP1 CLIP2 CLIP4 CLSTN2 CLU CLYBL CMSS1 CMTM8 CNN3 CNNM1 CNOT6L CNTD1 CNTNAP2 COA4 COL12A1 COL15A1 COL17A1 COL27A1 COL4A4 COL5A1 COL5A2 COL6A3 COL9A2 COLGALT2 COMMD3 COMP COQ10A COQ8A CORO1C COTL1 COX4I1 COX5B COXFA4L2 COXFA4L3 CPA4 CPD CPEB4 CPNE1 CPNE8 CPPED1 CPT2 CRACDL CREB1 CREB3L1 CREB3L2 CREBRF CRISP3 CRISPLD2 CROCC CROT CRTAC1 CRTAP CRYM CSAD CSF1R CSGALNACT1 CSPP1 CSRNP2 CTDSPL CTNNB1 CTSB CTTNBP2 CTTNBP2NL CUX2 CX3CR1 CXADR CXCR1 CXCR4 CYC1 CYLD CYP1A1 CYP1B1 CYP4B1 CYP4F12 CYP4F3 CYP4X1 CYRIA CYTH1 DAAM1 DAB2 DACH1 DAPK1 DAPP1 DAZAP1 DDIT3 DDIT4 DDN DDX10 DDX11 DDX27 DDX39A DDX46 DDX49 DDX51 DDX55 DDX6 DDX60 DDX60L DEFB132 DENND2B DEPP1 DFFA DFFB DGKA DHCR24 DHCR7 DHRS2 DHX34 DIO3 DIRAS2 DKC1 DKK1 DKK2 DLG4 DLG5 DLL1 DLX1 DMD DMGDH DMRTA1 DNAAF11 DNAAF5 DNAH11 DNAJB14 DNAJB5 DNAJB9 DNAJC1 DNAJC11 DNAJC12 DNAJC15 DNAJC2 DNAJC3 DNAJC6 DNAJC7 DNHD1 DNM3 DNMT3B DNTTIP1 DOCK11 DOK3 DOK5 DOP1B DPCD DPP4 DPYSL3 DSC1 DSC2 DSCAM DTX3L DTX4 DUOX2 DUOXA1 DUS1L DUSP1 DUSP23 DUSP4 DUSP5 DUSP9 DYRK2 E2F4 EAF1 EAF2 EBF4 EBP ECE2 ECHS1 ECM1 ECM2 EDEM1 EDN2 EEF1A2 EEF1B2 EEF2KMT EFCAB14 EFEMP1 EFHD2 EFNA1 EFNB2 EFNB3 EGF EGFR EGLN3 EHD4 EHF EHHADH EIF2AK2 EIF2AK3 EIF3B EIF4A2 EIF4EBP1 EIF4EBP2 EIF5A EIF5AL1 EIF5B ELAVL2 ELAVL3 ELF1 ELL2 ELMO1 ELMO3 ELOVL4 EML6 EN1 ENC1 ENDOD1 ENDOU ENO1 ENOSF1 ENOX1 ENPP1 ENPP3 ENPP5 ENTPD1 ENTPD4 ENTPD5 ENTR1 EPAS1 EPC1 EPCAM EPG5 EPGN EPHA7 EPHB6 EPOP ERBB4 ERBIN ERCC6 ERCC6L2 ERFE ERG28 ERH ERI3 ERMP1 ERN1 ERO1B ERRFI1 ESRP1 ESRRG ESYT1 ETS2 ETV5 EVL EWSR1 EXOSC2 EXOSC5 EXOSC7 F13A1 F3 F7 FABP5 FADS1 FAM107B FAM110C FAM110D FAM120B FAM133B FAM162A FAM177B FAM178B FAM20B FAM227A FAM25A FAM43A FAM91A1 FARP1 FAS FAXDC2 FBL FBLN2 FBLN5 FBN2 FBXL5 FBXO32 FBXO7 FBXW11 FCGR3B FCRLA FCRLB FEM1B FER FER1L6 FERMT1 FERMT2 FGD6 FGF19 FGF3 FHAD1 FHIP2B FHIT FHL1 FHL2 FIG4 FJX1 FKBP11 FLNA FLRT3 FMN1 FMNL2 FMO4 FMOD FNDC3A FNIP2 FOLR1 FOSL1 FOSL2 FOXA1 FOXC1 FOXD2 FOXJ2 FOXN3 FOXO1 FPR3 FRAT2 FRK FRMD3 FRMD6 FRRS1 FRY FRYL FSCN1 FST FUCA1 FUS FXYD1 FYB1 FZD1 FZD5 FZD8 GAB1 GAB2 GABBR1 GABBR2 GABRA2 GADD45A GADD45G GADD45GIP1 GAL GALK2 GALM GALNT13 GALNT16 GALNT18 GANC GARIN1A GAS1 GAS2L3 GAS7 GASK1A GATD1 GBP1 GBP3 GCNT2 GCNT3 GDF15 GDPD5 GFPT1 GFRA2 GFUS GGT6 GINS4 GJA1 GJA5 GJB4 GLB1L2 GLI3 GLUL GLYATL1 GMPR GNA13 GNG4 GNS GOLGA7B GOLGA8A GOLIM4 GPATCH4 GPC4 GPCPD1 GPD1 GPM6B GPNMB GPR135 GPR137B GPR180 GPR22 GPR75 GPRC5B GPRC5C GPSM2 GRB14 GREB1L GRPEL1 GSDMA GSK3B GTF3A GTPBP2 GTPBP3 GUCY1A2 GULP1 GYG1 GYG2 H1-0 H1-2 H2AC11 H2AC13 H2AC25 H2AC6 H2BC11 H2BC12 H2BC21 H2BC5 H3C10 HABP2 HAPLN3 HAPSTR1 HAS3 HBEGF HBP1 HEATR5A HECA HECTD1 HECW2 HELZ2 HEPH HERC3 HERC5 HERC6 HIF1A HILPDA HINT1 HIP1 HIRIP3 HKDC1 HLA-DPA1 HLA-DQA2 HLCS HLTF HMGB2 HMGCL HMGN5 HMX3 HNF1A HNRNPA0 HNRNPA1 HNRNPA2B1 HNRNPAB HNRNPM HOXB9 HOXC8 HPCAL4 HPX HRAS HRH1 HSD17B10 HSD17B11 HSD17B7 HSD3B1 HSDL1 HSP90AA1 HSPA13 HSPB8 HSPE1 IBTK ICAM3 IDH1 IDS IER3 IER5L IFI27 IFI44 IFI44L IFI6 IFIH1 IFIT1 IFIT2 IFIT3 IFITM1 IFITM2 IFITM3 IFNL1 IFRD2 IFT43 IFT54 IGF2 IGFBP2 IGFBP3 IGFBP5 IGIP IL17RD IL1R1 IL1RAP IL1RN IL23R IL27RA IL33 IL6R IL6ST ILKAP ILRUN INHBA INHBB INO80E INPP4A INPP4B IQGAP1 IQGAP2 IRF6 IRF9 IRS1 IRX3 IRX5 ISG15 ISY1 ITGA10 ITGA2 ITGA3 ITGA6 ITGA7 ITGAL ITGAX ITGB1 ITGB5 ITGB6 ITGB8 ITIH6 ITPA ITPKB ITPRIPL2 IVL JAG1 JAK1 JMY JUN JUND KARS1 KAT2A KAT2B KATNAL1 KCNC1 KCND2 KCND3 KCNK12 KCNK3 KCNMA1 KCNQ5 KCTD1 KDM5B KDM6A KHDC4 KHDRBS3 KHNYN KIAA0232 KIF13A KIF21B KIF26B KIF2A KIF5A KIFC3 KIRREL1 KLF10 KLF13 KLF3 KLF4 KLF8 KLHDC10 KLHDC2 KLHDC7B KLHL17 KLHL21 KLHL24 KLHL30 KLK5 KLK6 KNOP1 KRI1 KRT14 KRT16 KRT9 KYNU L1CAM L3MBTL1 LAMA2 LAMB1 LAMB3 LAMP3 LAPTM4A LARGE1 LAS1L LAT LBH LCA5 LCP1 LDLR LDLRAD3 LEMD1 LENG8 LEPR LEPROT LGALS1 LGALS12 LGALS3BP LGALS7B LGR4 LHFPL2 LHX4 LIFR LIMK2 LIPG LITAF LMBRD2 LMCD1 LMNB1 LMNB2 LMO2 LMO4 LMTK2 LNX1 LONRF2 LOXL1 LOXL4 LPCAT2 LPIN2 LPL LPP LRATD1 LRP8 LRRC15 LRRC28 LRRC56 LRRC8C LRRC8D LRRIQ1 LSM4 LSM6 LSM7 LTB4R LTBP2 LTN1 LTO1 LUC7L3 LURAP1L LVRN LY6G6C LYAR LYST MACC1 MACROD1 MACROH2A2 MADD MAF MAFB MAGI3 MAGOH MALL MALT1 MAMDC4 MAML2 MAN1A1 MAN2A1 MANBA MAOB MAP2 MAP2K3 MAP3K1 MAP3K12 MAP3K5 MAP3K8 MAP3K9 MAP7 MAPK10 MAPK14 MARF1 MATK MATN2 MB21D2 MBD5 MBL2 MBNL3 MBTPS2 MCM3 MCOLN2 MCTP1 MDGA1 MDGA2 MDN1 MECP2 MED12L MED14 MED21 MEF2A MEF2C MEIOB MELTF MERTK MEST METTL1 MEX3B MFAP3L MFGE8 MFSD2A MFSD6 MGAT4A MGMT MGP MGST2 MIA3 MICAL2 MID2 MIER1 MIGA1 MINDY1 MLLT3 MMAB MME MMP13 MMP16 MMP28 MOK MORN1 MOV10 MPC2 MPDU1 MPZL2 MPZL3 MRGBP MRI1 MRNIP MRPL11 MRPL14 MRPL21 MRPL22 MRPL23 MRPL40 MRPL48 MRPL54 MRPS15 MRPS21 MRPS25 MRPS26 MRPS5 MRRF MRTFB MRTO4 MS4A14 MS4A7 MSANTD4 MSH5 MSI1 MSN MT-CO1 MT-CO3 MT-ND1 MT-ND2 MT-ND4 MT-ND5 MT1X MTA1 MTERF4 MTM1 MTMR10 MTMR11 MTMR3 MTMR6 MTPN MUC5B MUCL1 MVK MVP MX1 MXD1 MXRA7 MYB MYBBP1A MYC MYCL MYEOV MYH14 MYH3 MYL12A MYLIP MYLK MYO1E MYO1G MYO3B MYO5B MYOF MYOZ1 MYOZ2 MYPN MYRF MYRFL MYRIP N4BP1 N4BP3 NAA10 NALF1 NASP NAT10 NAT9 NATD1 NAV3 NBEA NBPF20 NBR1 NCALD NCF2 NCOA3 NCOA5 NDNF NDRG1 NDRG3 NDUFA13 NDUFA7 NDUFAF2 NDUFAF8 NDUFB9 NDUFS5 NEDD4 NEDD9 NELFA NELFCD NELFE NELL2 NENF NES NEURL1 NEURL1B NEXMIF NFASC NFATC2 NFE2L2 NHP2 NHSL2 NIBAN1 NIPA1 NKIRAS1 NKX2-1 NLRC5 NLRP1 NME1 NME4 NMRAL1 NNMT NNT NOC2L NOG NOL12 NOL4L NOMO3 NOP14 NOP16 NOP2 NOP56 NOP58 NOS3 NOTCH2 NPAS2 NPAS3 NPIPB3 NPIPB4 NPIPB6 NPIPB9 NPL NPR3 NPTX2 NPY1R NQO1 NR2C2AP NR6A1 NRCAM NRIP1 NRTN NSG2 NSMCE1 NT5C NTN4 NTRK3 NUAK1 NUCLEOLIN NUDC NUDT1 NUDT13 NUDT9 NUPR1 NWD2 NYNRIN OAS1 OAS2 OAS3 OASL OBI1 OGDH OGDHL OLFML2A OPHN1 OPTN OSBPL10 OSBPL3 OSBPL6 OTUD1 OTULINL OVGP1 OXR1 P2RY11 P2RY2 P3H2 PA2G4 PABIR1 PABIR3 PABPC1L PABPN1 PACSIN1 PADI1 PADI3 PAFAH1B1 PAFAH2 PAG1 PAK2 PAK6 PALMD PANK3 PARK7 PARM1 PARP11 PARP14 PARP9 PARVB PASK PATJ PAX2 PBX1 PBXIP1 PCBP2 PCDH11X PCDH19 PCDH7 PCED1B PCMTD1 PCSK5 PCSK6 PDAP1 PDCD7 PDE4DIP PDE7B PDGFB PDK2 PDLIM5 PDPK1 PDRG1 PDYN PEAK1 PEBP1 PELI2 PELP1 PES1 PET100 PEX1 PEX10 PFAS PFDN6 PFKFB3 PFKP PGBD1 PGM5 PHF5A PHGDH PHLDA1 PHLDB2 PHOSPHO1 PHPT1 PHTF2 PIAS1 PIAS3 PID1 PIERCE1 PIGU PIK3CA PIK3CB PIK3R1 PIKFYVE PINK1 PINX1 PIP PIP4K2A PIP4K2C PIP5K1B PITPNM3 PJA2 PKD1L1 PKD1L2 PLA1A PLA2G2A PLA2G2F PLA2G4C PLA2G4E PLA2G4F PLAAT4 PLAAT5 PLAT PLAU PLCB4 PLCD3 PLCH1 PLEKHA2 PLEKHA4 PLEKHA5 PLEKHB2 PLEKHH2 PLEKHM1 PLEKHO1 PLEKHS1 PLP1 PLPP3 PLS3 PLXNA4 PLXND1 PM20D2 PMEL PMFBP1 PMVK PNMA1 PNN PNPLA8 PODXL2 POFUT4 POLR1C POLR1F POLR1G POLR2F POLR2H POLR2I POU2AF3 POU2F2 POU2F3 POU3F2 PPARA PPARG PPARGC1A PPFIBP1 PPIA PPIB PPIC PPIF PPIH PPM1E PPM1H PPP1R14B PPP1R14C PPP1R18 PPP1R1B PPP2R3A PPP3CB PQBP1 PRB3 PRDM1 PRDX1 PRDX4 PRELID1 PRELP PRIMA1 PRKAR1B PRKCE PRKCH PRMT1 PROM1 PROX1 PRPF19 PRPF31 PRPF38B PRR22 PRR3 PRR9 PRRX1 PRSS35 PRUNE2 PSAP PSAT1 PSMA7 PSMB3 PSMB6 PSMB8 PSMB9 PSMC1 PSMC3 PSMG3 PSORS1C1 PTAFR PTAR1 PTCD1 PTCH1 PTCHD1 PTGER3 PTGFRN PTK2B PTMA PTPDC1 PTPN18 PTPN3 PTPRH PTPRT PTRH2 PUS1 PUSL1 PVALB PXK PYCR3 PYY QNG1 QTRT1 R3HDM4 RAB11FIP1 RAB15 RAB18 RAB19 RAB3C RAB8B RAB9A RABL2A RABL2B RACK1 RAD18 RAD51B RAI2 RALGPS2 RANBP1 RANBP9 RAP1B RAPH1 RASA1 RASA3 RASA4 RASD1 RASSF8 RB1 RBFA RBM17 RBM25 RBM7 RBMS2 RBPMS RBSN RC3H2 RCAN1 RCAN2 RCBTB1 RCC1 RCOR1 REEP3 REPS2 RERE REV3L RFLNA RFX2 RGL1 RGPD1 RGS17 RGS3 RGS6 RHOBTB1 RHOH RHOU RHPN2 RIGI RIN2 RMND5A RNASEH2A RNASEH2C RNASEL RNF103 RNF11 RNF126 RNF130 RNF145 RNF150 RNF152 RNF19B RNF207 ROBO2 RORA RP9 RPL11 RPL12 RPL13 RPL13A RPL14 RPL18 RPL18A RPL19 RPL22 RPL23 RPL24 RPL27A RPL29 RPL35 RPL36 RPL4 RPL7A RPL8 RPLP2 RPS11 RPS14 RPS16 RPS18 RPS19 RPS2 RPS21 RPS23 RPS25 RPS3 RPS6 RPS6KB2 RPS6KC1 RPS7 RPS8 RPSA2 RRAGD RRM2 RRM2B RRP1 RRP9 RRS1 RSAD2 RSL1D1 RSPO2 RTN1 RTN4 RTN4RL2 RUNDC3B RUNX2 RUVBL1 RUVBL2 RXRG RYBP S100A5 SAFB2 SAMD1 SAMD4A SAMD8 SAMD9 SAP30L SASH1 SCARA3 SCARB2 SCD SCG2 SCGB2A2 SCIN SCN4B SCP2 SCUBE3 SCYL2 SDCBP SDCBP2 SDR16C5 SEC61B SECISBP2L SEL1L3 SEMA3E SEMA5A SEMA6A SEMA6D SENP7 SEPHS2 SERINC5 SERPINA3 SERPINB5 SERPINB8 SERPINE1 SERPINE2 SERPINF1 SERPINI1 SERTAD2 SETD7 SETDB2 SETX SF3A2 SFN SFPQ SFTPA2 SGCD SGCE SGMS1 SGMS2 SH2B3 SH3BP4 SH3BP5 SH3GL2 SH3KBP1 SH3PXD2A SH3RF3 SH3TC2 SHROOM3 SIGLEC1 SIPA1L2 SIRPB1 SIVA1 SKAP1 SKIC8 SKP2 SLC12A6 SLC14A2 SLC16A4 SLC16A9 SLC17A5 SLC17A7 SLC20A1 SLC22A15 SLC22A23 SLC22A5 SLC25A1 SLC25A10 SLC25A22 SLC25A36 SLC27A5 SLC28A3 SLC2A14 SLC30A4 SLC35A5 SLC35D1 SLC35D2 SLC35F2 SLC35F6 SLC35H1 SLC36A1 SLC47A2 SLC49A4 SLC4A8 SLC5A3 SLC60A1 SLC6A11 SLC6A20 SLC6A6 SLC75A1 SLC9A4 SLC9B2 SLF2 SLFN5 SLIRP SLK SLPI SMAD3 SMAGP SMKR1 SNAI2 SNN SNRK SNRNP70 SNRPA SNRPB SNRPC SNRPD2 SNRPF SNX25 SORCS1 SORL1 SORT1 SOS2 SOWAHC SOX11 SOX15 SOX2 SP100 SPAG6 SPARC SPATA17 SPG11 SPINK5 SPIRE1 SPMIP5 SPNS2 SPOCK1 SPOPL SPR SPRR1A SPRR1B SPRR3 SPRY1 SPRY4 SPSB1 SPTSSB SQLE SRA1 SRM SRPRB SRRT SRSF11 SRSF2 ST14 ST3GAL1 ST6GAL1 ST7 STAM2 STAMBPL1 STARD10 STARD5 STAT1 STAT2 STC1 STK17B STK3 STK38 STK38L STMN3 STMN4 STOM STOML2 STRIP2 STX12 STX17 STX3 SUCO SULT1A1 SURF1 SURF2 SURF6 SUSD6 SVIL SYCE1L SYCP2 SYN1 SYNGR3 SYNJ1 SYNPO SYNRG SYT5 SYT9 SYTL2 TAB2 TACC1 TACSTD2 TAF13 TAF15 TAF3 TAGLN TANC1 TANC2 TAP1 TAPT1 TAS1R3 TBC1D1 TBC1D20 TBC1D4 TBC1D8 TBC1D9 TBL2 TBX18 TBX3 TCEA3 TCEAL1 TCF4 TCF7 TCF7L1 TCHH TCN1 TCOF1 TCP11L2 TDRD7 TDRKH TEAD4 TEKT5 TENM1 TENT5A TENT5C TERT TESK2 TET2 TET3 TFAP2A TFAP4 TFCP2L1 TFDP1 TGFA TGFB1 TGFB2 TGFBI TGFBR2 TGIF1 TGIF2 TGM2 TGM3 TGM5 THAP10 THAP11 THOC3 THOP1 THSD4 THSD7A THSD7B TIAM1 TIMM44 TIMM50 TIMP2 TIMP3 TINAGL1 TJP2 TK2 TLCD5 TLE4 TLK1 TLR3 TLR6 TM4SF1 TM4SF18 TMCC1 TMCO6 TMED8 TMEFF2 TMEM106B TMEM116 TMEM127 TMEM131 TMEM140 TMEM151A TMEM158 TMEM167B TMEM178B TMEM184A TMEM201 TMEM39B TMEM40 TMEM44 TMEM52 TMEM59L TMEM87B TMOD1 TMOD3 TMPRSS11E TMPRSS13 TMPRSS2 TMSB10 TMT1A TNC TNFAIP1 TNFRSF19 TNFRSF21 TNFSF15 TNFSF9 TNIK TNIP3 TNKS2 TNNT2 TNS1 TNS4 TOMM22 TOMM40 TOMM5 TOP1MT TOX3 TPBG TPD52L1 TPH1 TPI1 TPP1 TRAM2 TRANK1 TRAPPC13 TRAPPC6B TREM1 TREML2 TRIB1 TRIB2 TRIM2 TRIM38 TRIM46 TRIM54 TRIM6 TRIM67 TRIM69 TRMT1 TRMT112 TRMT61A TRMT9B TRPV3 TRPV6 TSC22D1 TSNARE1 TSPAN18 TSPYL2 TSPYL4 TSR2 TST TTBK2 TTC29 TTC39B TTC6 TTC9 TTLL12 TTLL3 TUB TUBA4A TUBB1 TUBB2A TUBB3 TUBB4A TXLNB TXNIP TXNL4A U2AF1 U2AF2 UBB UBE2L6 UBQLN2 UBR1 UGDH UGP2 UGT2B11 UGT2B15 UGT2B28 UGT8 UHMK1 ULBP2 UNG UPF1 UPF3B UPRT UQCC2 UQCC3 UQCC5 UQCRFS1 UQCRH UQCRQ USE1 USP30 USP32 USP4 USP46 USP6NL UTP14A VAT1L VAV3 VCAN VCX VDAC1 VEGFC VIL1 VIM VIPR1 VLDLR VMAC VPS26C VPS39 VPS72 VSIG10L VTCN1 VWA5A WBP1L WDFY1 WDFY4 WDR11 WDR27 WDR37 WDR44 WDR47 WDR5 WDR7 WDR74 WDR93 WEE1 WFS1 WIPF3 WIPI1 WLS WNK3 WNT2B WNT6 WNT9A WSCD1 WT1 XAF1 XDH XRN1 XTBD1 XYLT1 YAP1 YBX1 YDJC YJEFN3 YJU2 YPEL1 YPEL5 YTHDF3 ZBTB12 ZBTB21 ZBTB38 ZCCHC24 ZDHHC11 ZDHHC20 ZFP36L1 ZFP37 ZFYVE1 ZFYVE16 ZFYVE26 ZFYVE9 ZG16B ZMAT1 ZMAT3 ZMIZ1 ZMYM2 ZMYND19 ZNF239 ZNF25 ZNF276 ZNF28 ZNF385A ZNF433 ZNF511 ZNF516 ZNF521 ZNF554 ZNF555 ZNF570 ZNF616 ZNF641 ZNF703 ZNF75D ZNF808 ZNF836 ZNFX1 ZNHIT1 ZRSR2 ZSCAN1

Column: NIHMS1954806-supplement-7.xlsx-DEG_EMG3_WT_VS_-_dox-gene
Genes (1002): A2ML1 A4GALT AASS ABAT ABCA12 ABCA8 ABCB11 ABCC2 ABCG1 ABHD12 ABLIM2 ABLIM3 ABTB2 ACACA ACACB ACAT2 ACBD6 ACE2 ACKR3 ACLY ACOX2 ACP5 ACRBP ACTL8 ACVR1C ADAM12 ADAM22 ADAM28 ADAMTS12 ADAMTS14 ADAMTS9 ADAMTSL5 ADD2 ADGRA3 ADGRF1 ADGRV1 ADSL AGAP2 AGRN AIFM1 ALDH1A2 ALG6 ALOX5 ALPG ALPP ALS2CL AMOT AMOTL2 ANGPTL4 ANKDD1A ANKRD46 ANXA10 AOC1 AP1B1 APBB2 APOBEC3G APOD APOL1 APOL2 APOL6 APOO ARFGAP3 ARG2 ARHGAP20 ARHGAP25 ARHGAP26 ARHGAP4 ARHGDIB ARHGEF10L ARID5B ARL1 ARL4A ARNT2 ARRDC4 ARVCF ASAH1 ASAP3 ASB2 ASIC3 ASPM ASS1 ATG9B ATOH8 ATP12A ATP1B2 ATP5MC3 ATP6V0D2 ATP8A2 ATP9A B2M B3GALT5 B4GALNT2 B4GALNT3 B4GALT4 BACE1 BAG2 BAMBI BARX2 BASP1 BATF2 BAX BBLN BBOF1 BCAT1 BCL11B BCL2A1 BCL2L1 BEAN1 BEND6 BEND7 BET1L BICDL1 BIRC5 BLCAP BLMH BMP1 BPGM BRI3BP BTG1 BTN3A1 BTN3A2 BTN3A3 C14orf132 C1QBP C1orf115 C1orf116 C1orf226 C21orf91 C2CD4A C2CD4C CABLES1 CACFD1 CACHD1 CACNB3 CACNG4 CADM1 CADPS2 CAMK2B CAMK2N1 CAPN13 CAPN14 CAPN5 CARD16 CATSPER1 CAVIN2 CBR3 CBX2 CC2D2A CCDC33 CCL22 CCN2 CCNB1 CCNB2 CCND1 CCPG1 CD177 CD22 CD40 CD55 CD70 CD82 CDKN1C CDKN3 CDR2L CEACAM1 CEACAM5 CEACAM6 CEMIP CENPP CENPT CENPW CERCAM CERS5 CFI CGNL1 CHD1L CHMP5 CHST11 CITED1 CKB CLCA2 CLIC3 CLIC5 CLIP1 CLK4 CLU CMIP CMSS1 CMTM3 CMTM4 CNKSR2 CNKSR3 CNR1 CNTN1 COL12A1 COL4A6 COL5A3 COL6A1 COQ3 COQ5 CORO1A CORO2A CORO2B COX6B2 COXFA4L3 CPA4 CPEB4 CPPED1 CPS1 CPT1A CREBRF CRISP3 CRISPLD2 CSF1 CSGALNACT1 CSRP2 CST3 CST6 CTSA CTSB CTSC CTSD CTSH CTSL CTSO CTSS CUBN CUEDC1 CUX2 CXADR CXCL16 CXXC4 CYP26A1 CYP39A1 CYP4X1 DAB2 DAGLA DAPK2 DBI DCBLD2 DDIT4 DDX60 DDX60L DEFB1 DENND3 DEPDC7 DGCR6 DHCR7 DHRS9 DHX58 DIPK2A DIXDC1 DKK3 DLC1 DLL1 DMBT1 DNAAF11 DNAH11 DNAH2 DNAJB2 DNAJB5 DNAJB9 DNAJC8 DNM3 DNMT1 DOCK1 DOCK8 DOK4 DPY19L1 DPY19L2 DST DUOX1 DUOXA1 DUSP15 DYSF DZIP1 ECM1 EDAR EDN1 EDNRA EEF1A2 EEF1AKMT1 EEPD1 EFNA1 EFNA5 EI24 ELAVL2 ELFN2 EMP3 EN1 ENC1 ENOX1 ENPP2 ENSA ENTPD3 EPB41L1 EPCAM EPHA2 EPS8L1 ERG ERG28 ERLN ERRFI1 ETNK1 ETV1 EVA1A EYA1 EYA4 EYS F2R F5 FADS1 FADS2 FAM167A FAM171B FAM184A FAM3C FAM81A FAP FARP1 FASN FAXDC2 FBLN5 FBN1 FCHSD1 FDFT1 FDPS FGD2 FGD3 FGD4 FGFBP1 FHL1 FHL2 FKBP5 FKBP7 FLG FLOT2 FLRT2 FMNL1 FNDC10 FOLR1 FOLR3 FRAS1 FRMD3 FSD1 FSIP2 FTCDNL1 FUCA1 FUT3 FXYD5 GAA GAB2 GABRP GADD45B GALNT10 GALNT12 GAS2L2 GBP3 GBP4 GCC2 GCNT1 GDA GDF15 GFPT1 GGH GIMAP8 GIPR GJA1 GJB4 GKN1 GLI3 GNAI1 GNB4 GNE GNPTG GOLT1B GPM6B GPNMB GPR12 GPR137B GPR153 GPR15LG GPR37 GPR63 GPRC5A GPRC5B GRHL1 GRID1 GRIK2 GSDMA GSDMB GSKIP GSN GTF3A H1-0 H2BC11 HAS2 HDAC9 HEG1 HELZ2 HEY1 HLA-A HLA-B HLA-C HLA-DRB1 HLA-DRB5 HLA-E HLA-F HMCN2 HMGA1 HMGA2 HMGCL HMGN5 HNF4G HNRNPA2B1 HNRNPM HOXA7 HOXD13 HRH1 HS3ST3A1 HSD11B1 HSD17B10 HSD17B2 HSD17B4 HSD17B7 HSPD1 HSPG2 HTR7 HTRA1 HYLS1 HYPK IDI1 IDO1 IDS IDUA IFI35 IFI6 IFIT1 IFIT2 IFIT3 IFIT5 IFITM1 IFITM10 IFITM2 IFITM3 IGFBP3 IGFBP6 IGSF3 IL1RN IL23R IL31RA IL36RN IL6 INHBB INPPL1 INSR IRAK3 IRF7 IRF9 IRS1 ITGA4 ITGA7 ITGB2 ITGB7 JADE1 KALRN KCNK2 KCNMB4 KCNQ3 KCNQ5 KDELR3 KHK KIF3C KIRREL1 KLF4 KLHL13 KLHL30 KLK10 KLK11 KLK5 KLK6 KLK7 KLK8 KRT13 KRT16 KRT17 KRT7 KRT80 KRT81 KRT86 KYNU L1CAM LAMB3 LAPTM4A LARGE2 LAT2 LATS2 LBH LCAT LCN2 LDLRAD2 LGALS9 LGALS9B LGALS9C LGI4 LGR4 LHFPL2 LHFPL6 LIMA1 LIMS2 LIPH LIPK LIX1L LMNB1 LMNTD2 LOXL1 LPCAT4 LRRC15 LSM2 LSM4 LSR LSS LURAP1L LY75 LYAR LYZ MAF MAFF MAN2B1 MAP1LC3A MAPK8IP3 MARCKSL1 MATN2 MBOAT1 MCF2 MCTP1 MDC1 MDGA1 MDN1 MED15 MEF2C MELTF MEMO1 METRNL MGAM MLLT11 MLPH MMP13 MMP16 MMP7 MOB3A MON1A MOXD1 MPHOSPH9 MPZ MRGPRX3 MRPL48 MRPS27 MRRF MSLN MTCL1 MTMR11 MTUS1 MUC12 MUC16 MUC3A MVD MVK MX2 MXRA5 MYCN MYEOV MYH10 MYH14 MYOM2 N4BP3 NANOS1 NASP NATD1 NAV3 NBEAL2 NBPF10 NCF2 NDRG2 NDRG4 NDUFA12 NEBL NECTIN4 NEDD9 NFIB NID1 NID2 NINL NKD1 NLRC5 NLRP1 NME1 NMNAT2 NOL12 NOS1 NPAS2 NPL NSD2 NTF3 NTN4 NUCLEOLIN NUDT11 NUDT15 NUP88 NWD2 NXN NXPE2 NXPE3 OGDHL OLFML2A ONECUT3 ORC1 OSBP2 OSBPL1A OTUD1 OXCT1 OXR1 P2RX4 P3H2 PADI1 PAK3 PAPLN PAPPA2 PARD6B PARP1 PARP12 PARPBP PATL2 PAX9 PCDH1 PCDHAC2 PCMTD1 PCSK1 PCYT1B PDE1C PDE5A PDE9A PDGFA PDGFB PDK3 PEBP1 PFKFB3 PGAP1 PGBD5 PGCKA1 PGF PGLYRP3 PGLYRP4 PHACTR3 PHOSPHO1 PHTF2 PHYH PIK3R3 PIM1 PINX1 PIP5K1B PKD1L2 PLA2G15 PLAAT2 PLAAT3 PLAAT4 PLAC8 PLAT PLAUR PLCD3 PLCD4 PLCE1 PLEKHA7 PLEKHH1 PLEKHH2 PLK1 PLPP3 PLPP4 PLXNA3 PLXNA4 PMEPA1 PNLIPRP3 PNPLA2 PNPO POLR2L POLR3G POPDC3 PORCN PPIA PPIF PPM1H PPP1R14C PPP1R15A PPP1R16B PPP2R2B PPP2R5B PRC1 PRKCD PRKCZ PRODH PROS1 PROSER2 PRRX1 PRSS22 PSAP PSCA PSG3 PSG5 PSG8 PSG9 PSMB10 PSMB9 PTDSS1 PTGS2 PTK2B PTMA PTPRH PTPRQ PTPRR PTPRZ1 PTTG1IP PTX3 PXDC1 R3HDM1 RAB11FIP1 RAB22A RAB27B RAB38 RAB6B RAD54L RAET1L RAPGEF3 RASGEF1B RASGRF1 RASGRP3 RASSF2 RBM11 RFX5 RGS16 RGS5 RHBDF1 RHOBTB3 RHOU RHPN2 RIC8A RIOK3 RNASE7 RND3 RNF103 RNF141 RNF150 RNF223 RNF224 RNF39 RNFT2 ROBO1 RPS6KA2 RRAGD RRAS RUBCN RUFY3 RUNX2 RUVBL1 S1PR1 SACK1A SAMD4A SAMD9 SAMD9L SAP30 SCARF1 SCD SCEL SCLT1 SCML2 SCN2A SCNN1B SCNN1G SDC4 SECISBP2L SEL1L3 SELENOM SEMA3D SEMA6B SERINC1 SERPINB13 SERPINB2 SERPINE1 SERPING1 SFPQ SFRP1 SGSH SH2B3 SH2D1B SH2D2A SH3RF2 SH3TC1 SH3TC2 SHANK2 SHISA4 SHMT1 SHOC1 SIPA1L2 SIRT7 SKIL SLC12A4 SLC12A6 SLC15A2 SLC15A3 SLC16A12 SLC16A2 SLC16A7 SLC17A5 SLC19A2 SLC1A1 SLC1A3 SLC25A10 SLC25A36 SLC26A11 SLC27A2 SLC29A3 SLC2A5 SLC35A1 SLC35F6 SLC37A1 SLC50A1 SLC9A9 SLC9B2 SLITRK4 SLPI SMAD3 SMAD6 SMIM14 SMOC1 SNRPG SOCS2 SOCS3 SORBS1 SORD SP140 SPATA20 SPINK4 SPRR3 SQLE SSBP2 SSRP1 ST14 ST6GALNAC1 STAB1 STARD13 STARD4 STARD9 STAT2 STC1 STK32A STON1 STRA6 STS STX12 STX3 STYK1 SVEP1 SYNGR1 SYNGR2 SYNPO SYT17 TACSTD2 TANGO6 TAP1 TBC1D2 TBC1D4 TBC1D5 TCF7 TCN1 TEAD2 TENM3 TEX15 TFEC TG TGFB2 TGM2 TGM5 THEMIS2 THSD4 TIMM8B TIMP2 TIMP3 TINAGL1 TLN2 TLR3 TMC6 TMC8 TMCC3 TMEM144 TMEM169 TMEM190 TMEM205 TMEM255B TMEM40 TMEM44 TMEM59 TMEM97 TMOD2 TMPRSS11B TMPRSS11D TMPRSS11E TMTC4 TNFRSF12A TNFRSF1B TNFSF15 TNS2 TNS3 TNXB TOMM22 TOMM40 TP53INP2 TPM1 TPRG1 TPRG1L TRIM6 TRIM9 TRIOBP TRPC1 TRPM4 TRPV6 TSC22D2 TSPAN1 TSPAN2 TTC22 TTC9 TUBB2B TUBB3 TUFT1 UBC UBL3 UCHL1 UGT1A6 ULBP2 UNC13B UNC13D UNC5C UPK1B UPK2 USP13 USP2 VARS2 VASN VAV1 VEGFC VGLL1 VILL VIM VLDLR VSIR VSTM2L VTCN1 WDR3 WDR4 WFDC3 WIPI1 WLS WNT7B WNT9A XRCC6 XTBD1 YBX1 YIPF1 ZEB1 ZEB2 ZFYVE1 ZHX2 ZMYND15 ZNF100 ZNF136 ZNF160 ZNF185 ZNF219 ZNF253 ZNF28 ZNF320 ZNF350 ZNF365 ZNF429 ZNF431 ZNF432 ZNF44 ZNF468 ZNF493 ZNF506 ZNF512 ZNF559 ZNF565 ZNF585A ZNF585B ZNF600 ZNF608 ZNF611 ZNF675 ZNF701 ZNF83 ZNF841 ZNFX1 ZRANB3

Column: NIHMS1954806-supplement-7.xlsx-DEG_EMG3_MUT_VS_-_dox-gene
Genes (1188): A2ML1 AAAS AASS ABAT ABCA12 ABCA5 ABCG1 ABLIM3 ABTB1 ABTB3 ACACA ACACB ACAT2 ACE2 ACER3 ACKR3 ACOX2 ACP3 ACRBP ACSS2 ADAM12 ADAM21 ADAM22 ADAM28 ADAM7 ADAM9 ADAMTS12 ADAMTS13 ADAMTS14 ADAMTS7 ADAMTS9 ADAMTSL3 ADAMTSL4 ADAMTSL5 ADD2 ADGRF1 ADGRF4 ADGRL3 ADIRF ADM2 ADRA1B ADSL AHNAK2 AIFM1 AKAP9 AKR1B1 ALDH1A3 ALDH3B1 ALDOC ALOX5 ALS2CL AMIGO2 AMOTL2 ANGPTL4 ANK1 ANKDD1B ANKLE2 ANXA2 ANXA8 ANXA8L1 AOC1 AP5Z1 APCDD1L APOBEC3G APOD APOL1 APOL2 APOO AR AREG ARHGAP25 ARHGAP26 ARHGAP28 ARHGDIB ARHGEF28 ARHGEF37 ARHGEF6 ARL4A ARMCX3 ARRDC3 ARRDC4 ARSB ARSD ARVCF ASAH1 ASAP2 ASIC3 ASPM ATG9B ATP12A ATP5MC1 ATP5MC3 ATP5MF ATP6AP1 ATP6V0D2 ATP6V1G1 ATP8A1 ATXN7L3B AURKA B2M B3GALT5 B3GNT2 B3GNT7 B3GNT8 B4GALNT2 B4GALNT3 BACE1 BAIAP3 BANF1 BCAT1 BCL2L1 BEND7 BET1L BICDL2 BIRC5 BLCAP BLMH BMP1 BMP2 BMP7 BNC2 BOK BORCS7 BST2 BTG1 BTN3A1 BTN3A3 BUB1 C11orf52 C11orf91 C1QBP C1orf115 C1orf116 C1orf141 C1orf216 C1orf74 C21orf91 C3orf52 CA2 CA9 CACFD1 CACNG4 CADPS2 CALCB CALCOCO1 CAMK1 CAMK2B CAMK2N1 CAPN13 CAPN3 CAPNS2 CAVIN2 CBR3 CBS CBX2 CCDC159 CCDC80 CCN2 CCN6 CCNA2 CCNB1 CCNB2 CCND1 CCPG1 CD109 CD151 CD22 CD302 CD53 CD55 CD59 CD68 CD69 CD70 CD86 CDH1 CDK5R1 CDKN3 CDR2L CEACAM1 CEACAM5 CEACAM6 CEMIP CENPF CENPH CENPT CENPW CEP55 CERCAM CERS5 CES2 CFAP251 CFLAR CGB8 CGNL1 CHAC1 CHN1 CIITA CILK1 CIRBP CKS2 CLCF1 CLCN4 CLDN1 CLIC2 CLIC3 CLIP1 CLTCL1 CLU CMBL CMTM4 CMYA5 CNKSR3 COA1 COL12A1 COL13A1 COL17A1 COL1A1 COL22A1 COL8A1 COQ2 COQ3 CORO1A CORO2B COX6B2 COXFA4L3 CPA4 CPEB4 CPLX1 CPNE7 CPVL CRCT1 CREBRF CRELD1 CRIM1 CRISP3 CRYAB CSF1R CSMD1 CSPG5 CST3 CST6 CTSB CTSC CTSD CTSO CTSS CUBN CUX2 CXCL16 CXCL8 CYB561D1 CYB5R1 CYP2J2 CYP39A1 CYP4X1 DBI DCPS DDIT4 DDX60 DDX60L DEFB1 DENND6B DEPDC1 DEPDC1B DHCR24 DHCR7 DHRS4 DHX58 DIPK2A DKK1 DLGAP5 DLX5 DMAC2L DMBT1 DNAAF4 DNAH14 DNAH2 DNAJC22 DNASE1L1 DNER DNM3 DNMT1 DOCK1 DOCK10 DOCK11 DOCK3 DOK4 DPF3 DPY19L1 DPY19L2 DPYSL2 DQX1 DRC10 DRD2 DSC2 DUOX1 DUOXA1 DUSP18 DUSP8 DYNLT3 EBP ECM1 EDAR EDN1 EEF1A2 EFEMP2 EFTUD2 EGFR ELOVL4 ELOVL5 EMP2 EMP3 EN1 ENC1 ENDOD1 ENO1 ENOX1 ENPP2 ENTPD2 ENTPD3 ENTPD8 ENY2 EPB41L2 EPCAM EPHA1 EPHA2 EPM2AIP1 EPN3 EPPK1 EPS8L1 ERCC6 ERG28 ERRFI1 ETV1 ETV4 ETV5 EXPH5 EYA1 EYA4 EZR F2R F3 F5 FADS1 FADS2 FADS3 FAM110C FAM120C FAM161B FAM171B FAM184A FAM219B FAM3C FAM81A FANCD2 FARP1 FASN FAT2 FAXDC2 FBL FBN1 FBN2 FBXL2 FCHSD1 FDFT1 FDPS FER1L6 FGD4 FGFBP1 FGG FIG4 FKBP5 FLI1 FLNB FLOT2 FLRT3 FLVCR2 FN1 FOLR3 FOXC1 FOXD1 FOXF2 FOXQ1 FRAS1 FRMD3 FSD1 FSIP2 FSTL1 FSTL3 FTH1 FUCA1 FUT8 FXYD5 FYB1 G6PD GAA GAB2 GABRP GADD45A GADD45B GALNT12 GALNT16 GALNT5 GAS1 GAS2L3 GBA1 GBP3 GCAT GCNT1 GCNT3 GDF15 GDPD2 GGH GGT7 GIMAP8 GINM1 GIPR GJA5 GJB4 GJB6 GKN1 GLE1 GLI3 GLMP GLT8D2 GNE GNG11 GNGT2 GNPTG GOLGA7 GOLGA8A GOLGA8B GPD1 GPNMB GPR137B GPR153 GPR15LG GPR37 GPRC5A GPRC5B GPSM1 GRAMD1B GRAP GREB1 GREB1L GRIK2 GRIN2D GRK4 GRN GSDMA GSN GSTA4 GTF3A GXYLT2 H1-0 H2AZ1 H2BC21 HABP4 HAS2 HDAC4 HDAC9 HERC6 HES2 HEY1 HGSNAT HHAT HID1 HIRIP3 HLA-A HLA-B HLA-C HLA-E HLA-F HMG20A HMGA1 HMGB1 HMGB2 HMGCL HMGCR HMGCS1 HMGN3 HMGN5 HNRNPA2B1 HNRNPR HPGD HRH1 HS3ST2 HSD17B7 HSF2BP HSPD1 HSPE1 HSPG2 HTRA1 HYLS1 ID2 IDH3B IDI1 IDS IDUA IFI27 IFI44 IFI6 IFIT1 IFIT2 IFIT3 IFNL1 IGFBP3 IGFL1 IL11 IL23R IL31RA IL6R ILDR1 INPP5K INSIG1 INSL4 INSR IQCN IRAK3 IRF7 IRF9 IRS2 ISG15 ISG20 ITGA4 ITGA5 ITGA6 ITGAV ITGB3 ITGB8 ITPR2 IVL JADE1 JADE2 KANK4 KCNB1 KCNB2 KCNK15 KCNK6 KCNMA1 KCNQ5 KCTD11 KHK KIF14 KIF18A KIF20A KIFC2 KLC3 KLF4 KLK10 KLK11 KLK5 KLK6 KLK7 KLK8 KPNA2 KPNA7 KPRP KRT13 KRT14 KRT16 KRT17 KRT18 KRT6A KRT6B KRT80 KRT81 KRTAP2-3 KSR1 LACTB LAMA3 LAMB3 LAMC2 LAMTOR4 LAPTM4A LARS2 LBH LCN2 LDHB LDLR LDLRAD2 LEF1 LEPROT LFNG LGALS1 LGI4 LGR4 LHFPL2 LHX1 LIG3 LIMS2 LIN37 LIPH LMNB1 LPCAT4 LPIN1 LRAT LRATD1 LRP4 LRRC8A LSM2 LSM4 LSM6 LSR LURAP1L LY75 LYPD6B LYZ LZTS3 MAB21L1 MACC1 MAD2L1 MAF MALL MAMDC2 MAN2B1 MAN2B2 MAP1LC3B MAP2 MAP3K20 MAP3K9 MAPK8IP3 MARCKS MARCKSL1 MATN2 MC1R MCAM MDC1 MEAF6 MED15 MED24 MEF2C MEGF6 MELTF METRNL METTL17 MFSD2A MGLL MICAL1 MIEF2 MIMS2 MINDY2 MKI67 MKKS MKRN2OS MLKL MLPH MMAB MMP10 MMP13 MMP28 MMP7 MNMIP1 MPC1 MPDZ MPP1 MPP2 MPZ MPZL3 MROH1 MRPL11 MRPL16 MRPL48 MRPL51 MRPL9 MRPS15 MRPS27 MRRF MSLN MSMO1 MST1R MT-ATP6 MT-ND2 MT1E MT2A MTCL1 MTCL2 MTMR11 MTUS1 MUC16 MUC20 MUC21 MUCL3 MVD MVK MX1 MX2 MXD1 MYEOV MYH10 MYH14 MYL5 MYL9 MYO1E MYO3B MYO5B MYOM3 NAGLU NALCN NANOS1 NASP NATD1 NAV3 NBEAL2 NCAPD2 NCAPD3 NCF1 NCF2 NCR3LG1 NCSTN NDFIP2 NDRG2 NDUFA9 NDUFB9 NDUFS6 NEBL NECTIN4 NEDD9 NEK11 NEK2 NEU1 NFIB NID2 NLRP1 NLRP3 NME1 NMNAT2 NNMT NOS3 NOTCH1 NOTCH3 NPAS2 NPNT NQO1 NR2F1 NRBP2 NRCAM NSD2 NTN4 NUAK2 NUDT15 NUF2 NUP37 NUP88 NWD2 NXN NXPE2 NXPE3 OGFRL1 OLAH OLFML2A OR10H1 ORC1 OS9 OSBP2 OSBPL1A OXCT1 OXR1 P2RX4 P3H2 PABPC1L PADI1 PADI2 PADI3 PAFAH2 PAK3 PAM PAPPA2 PARP1 PARPBP PATL2 PBLD PCDHAC2 PCDHB14 PCDHGA10 PCED1A PCLAF PCSK1 PCYT1B PDCD6IP PDE4D PDE8B PDGFA PDGFB PDK3 PDX1 PDZD2 PERP PFN4 PGBD5 PGCKA1 PGD PGLYRP3 PGLYRP4 PGM1 PHACTR3 PHB2 PHF10 PHOSPHO1 PHYH PIGZ PIK3R3 PLA2G15 PLA2G4E PLAAT2 PLAAT3 PLAC1 PLAT PLAUR PLBD2 PLCD3 PLD5 PLEKHA7 PLEKHG1 PLEKHG5 PLEKHH1 PLEKHH2 PLEKHM1 PLEKHN1 PLK1 PLK2 PLPP6 PLXNA3 PLXNB3 PMEPA1 PNKD PNLIPRP3 PNMA1 PNMA2 PNPLA2 POGLUT2 POLD4 POLM POLR2L PORCN PPARD PPARGC1A PPARGC1B PPIA PPIF PPP1R16B PPP2R2B PPP2R2C PPP2R5B PRC1 PRDX1 PRICKLE2 PRKCA PRKCD PRMT8 PROS1 PROSER2 PROX1 PRR11 PRRX1 PRSS22 PRSS23 PSAP PSCA PSG5 PSPH PSRC1 PTCH1 PTDSS1 PTGS1 PTGS2 PTHLH PTK2B PTMA PTPRB PTPRQ PTPRR PTTG1 PTTG1IP PXDC1 PXK QSOX1 QTMAN R3HDM1 RAB11FIP1 RAB30 RAB38 RAB6B RAB9A RAET1E RAET1G RAET1L RAP1GAP RAPGEF3 RAPH1 RASGEF1B RASSF2 RASSF6 RDH11 RDX RFX5 RGS16 RGS2 RHBDF1 RHOU RIC8A RIOK3 RNASE7 RND3 RNF103 RNF141 RNF150 RNFT2 RP1L1 RPA3 RPS6KA2 RRAGD RRAS RSAD2 RTN4RL1 RUFY3 RUMY2 S100P S1PR1 SACK1D SAMD9 SAMD9L SAP30 SCD SCD5 SCEL SCML2 SCN2A SCN4B SCNN1B SCNN1G SDC4 SDCBP2 SECISBP2L SEL1L3 SELENOM SEMA3A SEMA3C SEMA6B SEMA6C SEMA6D SEMA7A SERINC1 SERPINB1 SERPINB13 SERPINB2 SERPINB5 SERPINB7 SERPINE1 SERPINH1 SERTAD4 SFPQ SFRP1 SFXN5 SGPP2 SH2B3 SH2D1B SH3BGRL2 SH3GLB2 SH3RF2 SH3RF3 SH3TC1 SH3TC2 SHISA4 SHMT1 SHMT2 SHROOM2 SIPA1L2 SIRPB2 SIRT7 SKIL SLAMF7 SLC12A6 SLC14A2 SLC16A10 SLC16A12 SLC16A2 SLC16A6 SLC16A7 SLC17A5 SLC1A1 SLC1A3 SLC22A23 SLC25A36 SLC25A5 SLC25A51 SLC27A5 SLC28A3 SLC29A3 SLC2A13 SLC2A3 SLC2A5 SLC31A2 SLC35F6 SLC38A7 SLC39A11 SLC43A3 SLC4A5 SLC50A1 SLC5A12 SLC60A1 SLC66A3 SLC6A6 SLITRK4 SLPI SMAP1 SMCO4 SMIM5 SMOX SMPDL3A SNRPF SNRPG SORCS2 SORD SORT1 SOX9 SPAG5 SPATA13 SPATA20 SPINK1 SPINK5 SPINK6 SPNS2 SPOCD1 SPOCK1 SPRR1A SPRR1B SPRR3 SPTSSA SPTSSB SQLE SREBF2 SRRM3 SSRP1 ST14 ST6GALNAC5 STARD4 STAT2 STC1 STING1 STK32A STMN3 STX11 STX3 SUMF1 SUSD4 SYNGR2 SYT12 SYTL5 TACSTD2 TAF5 TAGLN TCF7 TCFL5 TCIRG1 TCN1 TDRKH TDRP TEAD2 TENM3 TFPI2 TGFB2 TGM2 TGM5 THAP11 THBS1 THYN1 TIMP2 TIPE3 TMA7 TMBIM1 TMC4 TMC6 TMC7 TMEM132B TMEM135 TMEM184A TMEM205 TMEM255B TMEM40 TMEM44 TMEM59 TMEM86A TMEM97 TMOD2 TMPRSS11B TMPRSS11E TMT1A TMTC1 TMTC2 TNC TNFRSF21 TNFSF9 TOM1L2 TOMM22 TOP1 TOP2B TOR4A TP53I3 TP53INP2 TPM1 TPM4 TPMT TPP1 TPRG1L TPX2 TRADD TRIB2 TRIM9 TRIOBP TRMT112 TRPM4 TRPM6 TRPV6 TSC22D2 TSPAN1 TSPAN10 TSPAN18 TSPYL4 TTC39A TTC7B TTC9 TTLL3 TUBB3 TUFT1 UBC UBE2Q2 UBE2S UBL3 UGT1A6 ULBP1 ULBP2 UNC13D UNC5C UPK1B UQCC1 USP13 VARS2 VASH1 VASN VDR VILL VIM VLDLR VSIR VSTM2L VTCN1 WDR4 WHRN WIPI1 WNT7B WNT9A XAF1 XRCC6 ZBED2 ZBTB26 ZBTB7C ZDHHC14 ZEB2 ZHX2 ZMYND15 ZNF160 ZNF185 ZNF28 ZNF320 ZNF350 ZNF365 ZNF429 ZNF431 ZNF432 ZNF44 ZNF441 ZNF462 ZNF468 ZNF506 ZNF514 ZNF525 ZNF565 ZNF585B ZNF600 ZNF608 ZNF618 ZNF738 ZNF83 ZNF841 ZPLD1 ZXDB
